Paper: PMC9356176
Gene lists read by software from the paper's tables and supplementary files (Rummagene). Names were converted to human gene symbols, whatever the organism studied; row order is not kept.

Column: main.nxml--Dot_Blot_ID
Caption: Research (New Jersey, USA) and the Jérôme Lejeune Institute (Paris, France), as summarized in **Table 1**  Description and origin of the human dermal fibroblasts used in the present study. Control cells: CC; cells from individuals with Down syndrome: DSC; y: year; ∂: siblings; *: twinsC1C2C3C4C5C6C7C8D1D2D3D4D5D6D7D8
Genes (11): C6 C7 MAB21L3 DIO2 C5 UBA7 ACKR2 C2 DIO3 C3 C4A
